Source: Rummagene, which extracts columns of genes from supplementary tables. Genes are given as human symbols even where the study used another organism, and not in the table's order.

Genes (1606): A2M, ABCA9, ABCB6, ABCD2, ABHD17C, ABI3, ABI3BP, ACP5, ACTA2, ACY1, ADA2, ADAM12, ADAM19, ADAM22, ADAM23, ADAM33, ADAMDEC1, ADAMTS10, ADAMTS13, ADAMTS2, ADAMTS4, ADAMTS8, ADAMTSL1, ADAMTSL5, ADD2, ADGRA2, ADGRE1, ADGRE3, ADH1B, ADIPOQ, ADORA2B, ADPRHL1, AEBP1, AFF3, AGR2, AGTR2, AHSG, AIF1, AIM2, AJM1, AKAP12, AKR7A3, ALDH3A1, ALG1L2, ALKAL1, ALOX12B, ALOX5AP, ALOXE3, ALPK2, AMH, AMN, AMPD1, ANGPTL1, ANGPTL7, ANK1, ANK2, ANKEF1, ANKRD18A, ANKRD24, ANKRD55, ANKS4B, ANLN, ANOS1, ANTXR1, ANXA1, AOAH, AOC1, AOC3, AOX1, AP1S1, APLNR, APOBEC3C, APOBEC3H, APOBR, APOC1, APOE, APOL4, AQP1, AQP2, AQP9, ARFGEF3, ARHGAP15, ARHGAP25, ARHGAP30, ARHGAP31, ARHGAP33, ARHGAP45, ARHGAP8, ARHGDIB, ARHGEF28, ARHGEF35, ARHGEF38, ARHGEF5, ARID5B, ARL11, ARL4C, ARRDC5, ARSI, ASB2, ASCL5, ASPHD2, ASPM, ASPN, ASS1, ATG9B, ATOH7, ATP1A2, ATP1B1, ATP2C2, ATP6V0D2, ATP6V1C2, AURKA, AXL, B3GNT3, B4GALNT3, BAIAP2L2, BANK1, BASP1, BATF3, BCAN, BCL2A1, BCL6B, BEST1, BFSP2, BGN, BICDL2, BIK, BIN2, BIRC3, BLACAT1, BLK, BMP2K, BMP6, BNC2, BSPRY, BST1, BST2, BTBD16, BTG2, BTK, BTLA, C11orf52, C11orf86, C11orf91, C12orf42, C14orf180, C16orf54, C17orf100, C17orf113, C19orf33, C19orf73, C1GALT1, C1QA, C1QB, C1QC, C1QTNF1, C1QTNF2, C1R, C1S, C1orf116, C1orf162, C1orf54, C2, C2CD4C, C3, C3AR1, C3orf52, C3orf80, C4B, C5AR1, C5orf63, C7, C9orf43, C9orf50, CA13, CA14, CA9, CABP4, CACNG6, CALCRL, CALD1, CALHM2, CALHM3, CALHM5, CALHM6, CALML6, CAMK1D, CAMK2N1, CAMP, CAMSAP3, CAPN5, CAPN8, CAPN9, CAPRIN2, CASS4, CATSPER2, CATSPERB, CATSPERH, CAVIN1, CCDC102B, CCDC183, CCDC3, CCDC69, CCDC80, CCDC85C, CCIN, CCK, CCL11, CCL13, CCL14, CCL17, CCL18, CCL19, CCL21, CCL22, CCL23, CCL3, CCL4, CCL4L2, CCL5, CCL7, CCL8, CCNO, CCR1, CCR2, CCR3, CCR4, CCR5, CCR7, CCR8, CD14, CD163L1, CD180, CD19, CD1B, CD1C, CD1D, CD1E, CD2, CD200, CD200R1, CD209, CD22, CD226, CD244, CD247, CD248, CD27, CD28, CD300A, CD300C, CD300E, CD300LB, CD300LF, CD302, CD36, CD37, CD38, CD3D, CD3E, CD3G, CD4, CD40LG, CD48, CD5, CD52, CD53, CD6, CD68, CD69, CD7, CD74, CD79A, CD79B, CD80, CD83, CD86, CD8A, CD8B, CD93, CD96, CDC25C, CDC45, CDC6, CDH11, CDHR5, CDS1, CDT1, CEACAM1, CEACAM19, CEACAM21, CEBPE, CELF2, CELF5, CENPA, CENPF, CENPK, CENPS-CORT, CERKL, CES1, CES3, CETP, CFAP119, CFAP99, CFD, CFH, CGB7, CGNL1, CH25H, CHAD, CHI3L2, CHIT1, CHRNA6, CHST11, CHSY1, CIITA, CILP2, CIMAP2, CIT, CLC, CLCN1, CLDN11, CLDN4, CLEC10A, CLEC11A, CLEC12A, CLEC17A, CLEC2B, CLEC4A, CLEC4C, CLEC4D, CLEC4E, CLEC5A, CLEC6A, CLEC9A, CLIC2, CLMP, CMTM3, CMTM8, CNN1, CNR1, CNR2, CNRIP1, CNTD1, CNTNAP1, COL10A1, COL14A1, COL15A1, COL16A1, COL19A1, COL1A1, COL1A2, COL27A1, COL3A1, COL4A1, COL4A2, COL5A1, COL5A2, COL6A1, COL6A2, COL6A3, COL8A1, COL8A2, COLEC12, COMP, COMTD1, CORO1A, CORO1C, CORO2A, CPED1, CPNE5, CPVL, CPXM1, CPXM2, CR1, CR2, CRACR2B, CREG2, CRISPLD2, CRTAM, CRYBB1, CRYBB3, CRYBG2, CRYM, CSF1R, CSF2RA, CSF2RB, CST7, CTAGE15, CTAGE4, CTHRC1, CTLA4, CTSB, CTSC, CTSG, CTSK, CTSS, CTSV, CTSW, CTSZ, CTXN1, CXCL10, CXCL12, CXCL13, CXCL2, CXCL5, CXCL8, CXCL9, CXCR1, CXCR2, CXCR3, CXCR4, CXCR5, CXCR6, CYB561, CYBB, CYBRD1, CYGB, CYP1B1, CYP27A1, CYP2J2, CYP2W1, CYP4F12, CYP51A1, CYSLTR1, CYSTM1, CYTH4, CYTIP, D2HGDH, DACT1, DAZL, DBNDD2, DCN, DCST1, DCSTAMP, DDR2, DDTL, DEPDC1B, DERL3, DHDH, DHH, DHRS11, DHRS13, DIO3, DKK2, DKK4, DMBX1, DMKN, DNAH2, DNAH3, DNAJC5B, DNASE1L2, DNMT3B, DOC2A, DOC2B, DOCK10, DOCK11, DOCK2, DOK2, DOK5, DPEP2, DPYSL3, DRC12, DSE, DSG2, DTHD1, DTL, DTX1, DUSP2, DUSP5, DUSP8, DYSF, E2F1, E2F7, E2F8, EBI3, EBP, ECM2, EDNRA, EFEMP2, EFNA3, EGR2, EGR3, EGR4, ELK3, ELL3, ELOVL5, ELOVL6, EMILIN1, EMILIN2, EMP1, EMP3, ENDOG, ENKD1, ENPP6, ENTPD1, ENTPD2, EPB41L1, EPB41L4B, EPCAM, EPHA3, EPHX4, EPS8L1, ESRP2, ESYT3, ETS1, ETV2, ETV4, EVI2A, EVI2B, EVPL, EVX1, EXO1, F12, F13A1, F2R, F2RL1, FA2H, FAAH, FAAH2, FABP3, FABP4, FABP6, FAM107A, FAM110C, FAM174B, FAM180A, FAM20A, FAM221A, FAM43B, FAM47E, FAM78A, FAM81B, FAM86B1, FAM86B2, FAP, FAS, FASLG, FBLN1, FBLN2, FBN1, FBXL7, FBXL8, FBXO16, FCER1A, FCER1G, FCER2, FCGR2A, FCGR2B, FCGR3A, FCGR3B, FCMR, FCN1, FCN3, FCRL1, FCRL2, FCRL3, FCRL5, FCRLA, FDCSP, FERMT1, FEZ1, FEZF1, FGF10, FGL2, FHDC1, FHIP1A, FIBIN, FKBP5, FLI1, FLNA, FLNB, FLRT2, FLT3, FLVCR2, FMNL1, FMOD, FN1, FN3K, FNDC1, FNDC11, FOLR2, FOLR3, FOSB, FOXA1, FOXA2, FOXD2, FOXH1, FOXL1, FOXM1, FOXP3, FPR1, FPR2, FPR3, FREM1, FRMD5, FRZB, FSCN2, FSTL1, FTL, FUT1, FUT3, FUT7, FXYD3, FYB1, FYN, GAD1, GAL3ST4, GALE, GALNT4, GAP43, GAPT, GAREM1, GAS2L2, GAS7, GBP1, GBP4, GBP5, GCAT, GDPD2, GEM, GET4, GFPT2, GGT5, GIMAP2, GIMAP4, GIMAP5, GINS1, GINS2, GJA5, GLDN, GLI1, GLIPR1, GLIPR2, GLOD5, GLS2, GLT8D2, GLTPD2, GM2A, GMFG, GNAI2, GNB4, GNG2, GNGT2, GOLGA6L9, GOLT1A, GPC6, GPNMB, GPR132, GPR141, GPR15, GPR171, GPR174, GPR18, GPR183, GPR20, GPR35, GPR65, GPR68, GPR84, GPRC5D, GPSM3, GPT, GPT2, GPX3, GPX8, GRAMD1C, GRAMD2A, GRAP2, GREB1L, GREM1, GSTO2, GTF2H2C, GTSF1, GXYLT2, GZMA, GZMB, GZMH, GZMK, GZMM, HACD4, HAPLN3, HAS1, HAS2, HAS3, HAVCR2, HCAR1, HCAR2, HCK, HCLS1, HCST, HES6, HEYL, HID1, HJURP, HLA-DMA, HLA-DMB, HLA-DOA, HLA-DOB, HLA-DPA1, HLA-DPB1, HLA-DQA1, HLA-DQA2, HLA-DQB1, HLA-DQB2, HLA-DRA, HLA-DRB1, HLA-DRB5, HLA-E, HMCN1, HMOX1, HNF1A, HOOK1, HOOK2, HOPX, HOXB9, HPDL, HPGDS, HR, HRH2, HS3ST2, HS3ST5, HSD11B1, HSD11B2, HSD17B14, HSD17B3, HSD17B8, HSF4, HSPB9, HTR2A, HTRA1, HTRA3, HTRA4, HVCN1, ICA1, ICAM1, ICAM3, ICOS, ID1, ID4, IDO1, IFI16, IFI30, IFIT2, IFITM1, IFNG, IGF1, IGFBP4, IGFBP5, IGFBP7, IGLL5, IGSF5, IGSF6, IGSF9, IKZF1, IKZF3, IL10, IL10RA, IL12RB1, IL16, IL1B, IL21R, IL24, IL27RA, IL2RA, IL2RB, IL33, IL3RA, IL4I1, IL5RA, IL6, IL7R, IMPA2, INF2, INHA, INHBA, INPP5D, INPP5J, IPO4, IQGAP3, IRAK3, IRF4, IRF8, IRX5, ISLR, ISM1, ITGA1, ITGA3, ITGA4, ITGA5, ITGA9, ITGAD, ITGAL, ITGAM, ITGAX, ITGB2, ITGBL1, ITIH3, ITK, ITPKA, ITPRIP, IZUMO4, JAK3, JAM3, JAML, JCHAIN, JPH1, KCNA3, KCNAB2, KCNH8, KCNJ5, KCNJ8, KCNK1, KCNK13, KCNK7, KCNMB1, KCP, KCTD12, KCTD14, KIAA1755, KIAA1958, KIF14, KIF15, KIFC2, KIRREL1, KISS1, KLC3, KLF12, KLF5, KLHDC9, KLHL14, KLHL23, KLHL31, KLHL4, KLHL5, KLHL6, KLRB1, KLRG1, KMO, KPNA7, KRTAP5-1, KRTCAP2, KRTDAP, L3MBTL1, LAD1, LAIR1, LAMA4, LAMP5, LANCL3, LAP3, LAPTM5, LAT2, LAX1, LBH, LBX2, LCK, LCN12, LCP1, LCP2, LDHB, LDHD, LDLRAD1, LEF1, LENG9, LEP, LGALS1, LGALS9B, LGALS9C, LGMN, LHB, LHFPL6, LILRA2, LILRA4, LILRA5, LILRB1, LILRB4, LIMD2, LIME1, LIPA, LIPN, LITAF, LMCD1, LMNTD2, LMO2, LMTK1, LOC102724023, LOX, LOXL1, LOXL3, LPCAT4, LPIN3, LRFN4, LRP1, LRRC18, LRRC25, LRRC26, LRRC31, LRRC32, LRRC55, LRRC8C, LRRK2, LSMEM1, LSP1, LSR, LST1, LTA, LTB, LTBP1, LTBP2, LUM, LXN, LY6G6C, LY86, LY9, LY96, LYL1, LYSMD4, LYVE1, LZTS1, LZTS3, MACC1, MACROD1, MACROD2, MAD2L1, MAF, MAFB, MAGIX, MAL2, MAMDC4, MAN1C1, MAP1A, MAP1B, MAP3K21, MAP3K9, MAP4K1, MAPK15, MARCO, MAST1, MATCAP2, MATK, MATN3, MBOAT2, MCEMP1, MCIDAS, MCTP1, MCUB, MDFIC, MDGA1, MEDAG, MEF2C, MEI1, MEOX1, MERTK, METTL27, MFAP4, MFAP5, MFGE8, MFNG, MGAT4A, MGP, MGST2, MIA2, MILR1, MISP, MLPH, MMD, MMEL1, MMP19, MMP2, MMP9, MNDA, MNX1, MOCOS, MOGAT2, MOXD1, MPEG1, MRC1, MRC2, MROH1, MROH6, MRPS24, MS4A1, MS4A4A, MS4A6A, MS4A7, MSC, MSH5, MSN, MSR1, MSRB3, MST1, MST1R, MTFP1, MUC1, MUC12, MUC3A, MUC5AC, MXD3, MXRA8, MYCN, MYH14, MYL9, MYLK, MYO1F, MYO1G, MYO5C, MYPN, MZB1, MZF1, NALF2, NAV3, NCF2, NCF4, NCKAP1L, NCR3, NECAB3, NEDD4L, NEFH, NEIL1, NEK2, NES, NFAM1, NFATC2, NHSL2, NINJ2, NKG7, NLGN4X, NLRP3, NME8, NMU, NNMT, NOD2, NOX4, NPAS2, NPL, NPM2, NR4A3, NRG4, NRK, NRTN, NSUN7, NTF4, NTM, NTRK2, NTSR1, NUDT10, NUF2, NUGGC, NUPR1, OCLN, OGN, OLFML1, OLFML2B, OLR1, OMD, OMP, OR2A7, OR2B6, OSCAR, OSM, OTX1, P2RY10, P2RY12, P2RY13, P2RY14, P2RY6, P2RY8, P4HA3, PABPC1L, PADI2, PAK6, PALLD, PALM3, PAM16, PAX5, PBK, PCDH1, PCDH20, PCLO, PCOLCE, PCOLCE2, PCP2, PCSK4, PDCD1, PDCD1LG2, PDE1A, PDE4B, PDE6G, PDF, PDGFRB, PDLIM3, PDPN, PEA15, PECAM1, PERM1, PHACTR1, PHACTR3, PHKA1, PI15, PIERCE2, PIK3CG, PIK3IP1, PIK3R5, PIK3R6, PILRA, PIM1, PIM2, PIMREG, PIP4K2A, PITX1, PIWIL1, PKMYT1, PKP3, PLA1A, PLA2G2D, PLA2G4D, PLA2G4F, PLA2G5, PLA2G7, PLAC9, PLAU, PLCB2, PLD4, PLEK, PLEKHA2, PLEKHA6, PLEKHG6, PLEKHH1, PLEKHH3, PLEKHN1, PLEKHO1, PLEKHO2, PLIN1, PLIN4, PLK1, PLN, PLPP2, PLS1, PLTP, PLXDC2, PLXNA2, PLXNB1, PLXNC1, PMP22, PNCK, PNOC, POC1A, POSTN, POU2AF1, POU2AF2, PPDPF, PPL, PPM1K, PPM1N, PPP1R16A, PPP1R18, PPP1R1C, PPP1R36, PPP1R9A, PRDM1, PRDM16, PRELP, PREX1, PRF1, PRG4, PRICKLE4, PRKCB, PRKCQ, PROC, PROCR, PRPF40B, PRR15, PRR22, PRR4, PRRG4, PRRX1, PRSS16, PRSS22, PRSS23, PSAP, PSMC3IP, PSORS1C2, PSTPIP1, PTAFR, PTCRA, PTGER4, PTGIS, PTGS1, PTK6, PTPN20, PTPN3, PTPN7, PTPRC, PTPRH, PTPRO, PTX3, PWWP2B, PXDN, PYHIN1, RAB17, RAB25, RAB27B, RAB31, RAB32, RAB33A, RAB34, RAB3D, RAB3IL1, RAB40C, RAB41, RAB42, RAB8B, RAC2, RAD54B, RAMP2, RAP1GAP, RAP1GAP2, RAPGEFL1, RARRES1, RARRES2, RASAL1, RASAL3, RASGRF2, RASGRP1, RASL11B, RASL12, RASSF10, RASSF2, RASSF4, RCCD1, RCN3, RCOR2, RCSD1, RDM1, REEP6, RELT, RENBP, RETN, RFLNB, RFTN1, RGL3, RGS1, RGS10, RGS16, RGS18, RGS19, RGS2, RHOH, RHPN2, RIBC2, RIN3, RIPOR2, RIPPLY3, RNASE1, RNASE2, RNASE3, RNASE6, RNF103-CHMP3, RNF144A, RNF175, RNF183, RNF223, RNF224, RNF39, ROBO1, ROR2, RORC, RP1L1, RPH3AL, RPS6KL1, RSAD2, RUBCNL, RUNX3, RXFP4, S100A12, S100A5, S100A6, S100B, S1PR4, SAA1, SAA2, SACK1B, SACK1E, SACK1F, SAMD11, SAMSN1, SAPCD1, SAPCD2, SASH3, SCARA3, SCARA5, SCARF2, SCIMP, SCN2B, SCN4A, SCPEP1, SCRG1, SDC3, SDS, SELE, SELENOP, SELL, SELP, SELPLG, SEMA3C, SERINC2, SERPINB9, SERPINE1, SERPINE2, SERPINH1, SESN1, SESN3, SFRP2, SFRP4, SFTPD, SFXN2, SGK1, SGK2, SH2D1A, SH3PXD2A, SH3RF1, SH3YL1, SHANK2, SHH, SHISA3, SHISAL2A, SHROOM3, SIGLEC1, SIGLEC10, SIGLEC12, SIGLEC14, SIGLEC5, SIGLEC7, SIGLEC8, SIGLEC9, SIM2, SIPA1, SIRPB1, SIRPB2, SIRPG, SIT1, SKA3, SLA, SLA2, SLAMF1, SLAMF6, SLAMF7, SLAMF8, SLC15A3, SLC16A5, SLC16A6, SLC17A9, SLC22A5, SLC23A3, SLC25A10, SLC27A2, SLC2A3, SLC2A5, SLC31A2, SLC37A2, SLC39A4, SLC45A3, SLC47A1, SLC4A11, SLC67A1, SLC6A6, SLC6A8, SLC7A4, SLC8A1, SLC9A9, SLC9C2, SLFN12L, SLFN5, SLIT2, SMIM22, SMPD3, SMPDL3B, SNAI1, SNX20, SOCS3, SORCS2, SP140, SP5, SPACA4, SPAG4, SPARC, SPATA17, SPATA6L, SPATC1, SPC24, SPEF1, SPI1, SPIB, SPINT2, SPIRE2, SPMIP1, SPN, SPOCK2, SPON1, SPTA1, SRCIN1, SRGN, SRMS, SRPX2, SRRM5, SSPN, ST6GAL1, ST8SIA4, STAC, STAP1, STAT1, STBD1, STK17B, STOM, STRC, STX11, STX1A, STYK1, SULF1, SULT1C3, SUSD2, SUSD3, SUSD5, SYCE3, SYNE1, SYNPR, SYT11, SYT12, SYT17, SYT8, SYTL1, SYTL3, TAGAP, TAGLN, TBC1D30, TBX21, TBXAS1, TCAP, TCEA3, TCF23, TCF4, TCL1A, TCN2, TDO2, TDRD10, TDRD5, TEDC2, TENM3, TESPA1, TFAP2A, TFEC, TFF3, TGFB1, THBS1, THBS2, THBS4, THEMIS, THEMIS2, THOC3, THRSP, THSD7B, THY1, TIAM1, TIE1, TIFAB, TIGIT, TIMD4, TIMP1, TIMP2, TIMP3, TIPE2, TIPE3, TLR10, TLR4, TLR6, TLR7, TLR8, TM4SF5, TM7SF2, TMC7, TMC8, TMEM114, TMEM119, TMEM125, TMEM131L, TMEM145, TMEM184A, TMEM190, TMEM200A, TMEM253, TMEM255A, TMEM270, TMEM38A, TMEM44, TMEM52B, TMEM61, TMEM71, TMIGD3, TNC, TNF, TNFAIP2, TNFAIP6, TNFRSF13B, TNFRSF13C, TNFRSF17, TNFRSF1B, TNFRSF8, TNFRSF9, TNFSF13B, TNFSF18, TNFSF4, TNFSF8, TNIP3, TNNT1, TNNT3, TOP6BL, TP53AIP1, TPM2, TPO, TPRN, TRAF3IP3, TRANK1, TRARG1, TRAT1, TREM1, TREM2, TREML2, TRIM22, TRIM45, TRIM46, TRIM54, TRIP13, TROAP, TRPM2, TRPM4, TRPV2, TSPAN1, TSPAN11, TTC24, TTC6, TTK, TTYH2, TUBA1A, TXLNB, TYMP, TYROBP, UBASH3A, UBXN10, UGT1A1, UGT1A9, UQCRHL, USH1C, VAMP5, VAV1, VAV3, VCAM1, VCAN, VEGFC, VIM, VIT, VPREB3, VSTM1, VSTM4, VSX1, VWA2, WAS, WBP1L, WBP2NL, WDFY4, WDR62, WDR90, WFDC10B, WFDC2, WFDC3, WIPF1, WNK2, WNT2, WT1, XCL2, XCR1, XDH, XIRP1, XK, ZBTB42, ZC3H12D, ZDHHC11, ZDHHC11B, ZDHHC23, ZEB1, ZEB2, ZFPM1, ZIC2, ZMYND10, ZNF385A, ZNF385C, ZNF488, ZNF521, ZNF524, ZNF593, ZNF692, ZNF774, ZNF784, ZNF804A, ZNF831, ZNF888, ZNG1F
Column: aging-15-205293-s005.xlsx-Table_S4-Supplementary_Table_4_The_1612_IRG_signature
Caption: differential expression genes (DEGs), 1612 immune-related genes (IRGs) were identified for the following study (**Supplementary Table 4**)

Paper: PMC10756117
